Paper: PMC6908691
Source: Rummagene, which extracts columns of genes from supplementary tables. Genes are given as human symbols even where the study used another organism, and not in the table's order.

Column: 41598_2019_54055_MOESM4_ESM.xlsx-cellular_component_biogenesis_G-Gene
Caption: And the top 50 most significant DEGs clearly separated the two treatment groups (Fig. **3**)  Dataset3
Genes (178): ABI3BP, ACAT2, ACBD3, ACIN1, ACOX2, AHSG, AKAP9, ANKRD23, APEH, APOA1, ARFGEF1, ARHGDIA, ARL1, ARL2BP, ASB15, ATG2B, ATN1, ATP13A3, AURKA, BHMT2, BMP2K, BRCA2, BRD4, BTD, CACNA1D, CAMK2N2, CATSPERZ, CCDC88A, CCSAP, CDCA2, CELSR3, CEP290, CIAPIN1, CLDN7, CLIP3, COG2, CREB3L3, CSNK1G1, DHODH, DHRS3, DOCK6, DPH3, DUSP23, ELF2, ELL3, EME1, FEN1, FKBP1B, FLRT1, FOXP4, G0S2, GAPDH, GEMIN5, GLS2, GP5, GPD1, GPR137B, GPR155, GPT, GSDME, H1-4, HIPK1, HP, HPS3, HRG, HSPA1A, IFNK, IFRD2, IK, IL18, KALRN, KAT6A, KCNRG, LRFN4, LRRN3, MAGI3, MAP3K15, MAP3K6, MASTL, MINPP1, MIP, MMP11, MPP7, MRPL41, MRPL53, MSH6, MTPN, MXRA8, MYO7B, MYRF, NCSTN, NEDD4L, NOC2L, NRM, ORM1, OVOL3, P4HB, PACS2, PANX2, PCK1, PCNT, PCOLCE, PES1, PIAS3, PIK3R1, PLEKHB2, PLOD3, PPIH, PPP1R26, PPP2R1B, PREB, PRIM1, PROX1, PSCA, RAB14, RANBP10, RASL12, RCE1, RGS8, RNF4, RPAIN, RPL5, RPLP0, RPS6KA2, RTF1, SAA2, SAMM50, SAP18, SEC16A, SIK3, SIRT6, SLA2, SLC11A1, SLC17A5, SLC50A1, SLC51A, SLC5A2, SMPD3, SNAI2, SNX21, SOAT2, SOCS2, SPATA24, SPIRE1, SPTAN1, SQSTM1, SRP72, SRR, SRSF2, SURF2, SUSD2, TAF5, TAF6L, TBATA, TBCE, TBX10, TECPR1, TENT4A, TEX15, TIMP3, TMCO6, TMED10, TMEM150A, TMEM175, TNIP1, TRIM13, TRMT112, TTBK1, TULP2, TXNL4B, TYMS, WASHC3, WDR3, WIPI1, WWOX, YBEY, YRDC, ZBTB38

Column: 41598_2019_54055_MOESM3_ESM.xlsx-Acidosis_liver_DEG_RC10_FC15_Ap-Gene; 41598_2019_54055_MOESM3_ESM.xlsx-RT-qPCR-Unnamed_0
Caption: A total of 4**2**  Dataset2
Genes (294): A2M, ABCG8, ABI3BP, ACAT2, ACBD3, ACIN1, ACOX2, ADAMTS6, AHSG, AKAP9, ALDH1L1, ANAPC5, ANGPTL1, ANKRD23, ANXA4, APEH, APOA1, ARFGEF1, ARHGDIA, ARHGEF40, ARL1, ARL2BP, ASB15, ASIP, ATG2B, ATN1, ATP13A3, ATP8A2, AURKA, BAIAP3, BHMT2, BMP2K, BRCA2, BRD4, BRI3BP, BTAF1, BTD, CACNA1D, CAMK2N2, CATSPERZ, CBLL1, CCDC146, CCDC88A, CCSAP, CDCA2, CELSR3, CEP290, CEP95, CFAP73, CHRNE, CIAPIN1, CLDN20, CLDN7, CLIP3, CNNM2, CNTN2, COA1, COG2, COL10A1, CRB2, CREB3L3, CSDE1, CSNK1G1, CST7, CYB561D2, DHODH, DHRS3, DIO1, DNAJC18, DOCK6, DPH3, DUSP23, DXO, EIF4EBP3, ELF2, ELL3, EME1, ERAP1, FBXL3, FBXL6, FBXO7, FBXO8, FEN1, FILIP1L, FKBP1B, FLRT1, FMO5, FOXP4, FSIP1, FXYD4, G0S2, G6PD, GAPDH, GEMIN5, GLS2, GP5, GP9, GPD1, GPR137B, GPR155, GPT, GSDME, GYS1, H1-4, HCN3, HCRTR1, HIPK1, HMCN2, HMGCS2, HP, HPS3, HRG, HSD17B8, HSPA1A, IFNK, IFRD2, IGF2R, IK, IL18, IL23A, ITFG1, KALRN, KAT6A, KCNAB1, KCNH3, KCNRG, LENG8, LRFN4, LRRN3, LTBR, MAB21L2, MAGI3, MAP3K15, MAP3K6, MASTL, MCM8, MINPP1, MIP, MMP11, MOB4, MPP7, MRPL41, MRPL53, MSH6, MTPN, MUC19, MXRA8, MYO7B, MYRF, NCKAP5, NCSTN, NEDD4L, NOC2L, NRAP, NRM, NUDT12, OPN3, ORM1, OVCH2, OVOL3, P4HB, PACS2, PANX2, PAQR9, PC, PCK1, PCNT, PCNX4, PCOLCE, PDE3B, PDZD9, PEMT, PES1, PIAS3, PIK3R1, PLEKHB2, PLOD3, PNKD, PPIH, PPP1R26, PPP2R1B, PREB, PRIM1, PRIMPOL, PROB1, PROX1, PRSS48, PSCA, PTGDR2, PTPRZ1, RAB14, RAI14, RANBP10, RASL12, RASSF4, RBM4B, RCE1, RFC1, RGS8, RNF123, RNF4, RPAIN, RPE, RPL22L1, RPL5, RPLP0, RPS15A, RPS19BP1, RPS3A, RPS6KA2, RTF1, SAA2, SAMM50, SAP18, SCGN, SEC16A, SERINC4, SGPL1, SHLD2, SIK3, SIRT6, SLA2, SLC11A1, SLC17A4, SLC17A5, SLC22A24, SLC50A1, SLC51A, SLC5A2, SLC6A20, SMC1B, SMC5, SMPD3, SNAI2, SNX21, SOAT2, SOCS2, SPATA24, SPIRE1, SPON1, SPTAN1, SQSTM1, SRP72, SRR, SRSF10, SRSF2, STMND1, STX19, SULT1C3, SURF2, SUSD2, SYNCRIP, TAF5, TAF6L, TBATA, TBCE, TBX10, TECPR1, TENM1, TENT4A, TEX15, TIMP3, TIPE1, TMA7, TMCO6, TMED10, TMEM150A, TMEM175, TMEM205, TMEM238, TMEM253, TNIP1, TPD52L2, TREH, TRIM13, TRMT112, TRO, TTBK1, TTC22, TULP2, TXNL4B, TYMS, UMPS, USP32, WASHC3, WDR3, WIPI1, WWOX, YBEY, YIPF4, YRDC, ZBTB38, ZFAT, ZNF713

Column: 41598_2019_54055_MOESM3_ESM.xlsx-Up_regulated-Unnamed_0; 41598_2019_54055_MOESM3_ESM.xlsx-acute-phase-Unnamed_0
Caption: A total of 4**2**  Dataset2
Genes (177): ABI3BP, ACAT2, ACBD3, ACIN1, ACOX2, APEH, APOA1, ARHGDIA, ARHGEF40, ARL1, ARL2BP, ATG2B, ATN1, ATP13A3, BAIAP3, BHMT2, BMP2K, BTD, CAMK2N2, CATSPERZ, CCDC88A, CDCA2, CELSR3, CEP290, CFAP73, CHRNE, CIAPIN1, CLIP3, COG2, COL10A1, CREB3L3, CSNK1G1, CST7, DHODH, DHRS3, DNAJC18, DPH3, DUSP23, DXO, EIF4EBP3, ELF2, ELL3, EME1, FBXL6, FBXO8, FEN1, FKBP1B, FOXP4, G0S2, G6PD, GAPDH, GLS2, GP5, GP9, GPD1, GPR137B, GPT, GYS1, HCRTR1, HIPK1, HMCN2, HP, HPS3, HSD17B8, HSPA1A, IFRD2, IK, IL23A, KAT6A, KCNAB1, KCNH3, LENG8, LRFN4, LTBR, MAP3K15, MAP3K6, MINPP1, MIP, MMP11, MOB4, MRPL41, MRPL53, MUC19, MXRA8, MYO7B, MYRF, NCKAP5, NCSTN, NRM, ORM1, OVOL3, P4HB, PACS2, PANX2, PAQR9, PC, PCK1, PCOLCE, PDZD9, PES1, PIAS3, PLEKHB2, PLOD3, PPIH, PPP1R26, PPP2R1B, PREB, PRIM1, PRIMPOL, PROB1, PROX1, PSCA, PTGDR2, RANBP10, RCE1, RGS8, RNF123, RNF4, RPAIN, RPLP0, RPS6KA2, RTF1, SAA2, SAMM50, SAP18, SEC16A, SERINC4, SIK3, SIRT6, SLA2, SLC11A1, SLC17A5, SLC50A1, SLC51A, SLC5A2, SLC6A20, SMPD3, SNAI2, SNX21, SOAT2, SPATA24, SPTAN1, SRP72, SRR, SRSF2, SULT1C3, SURF2, SUSD2, TAF5, TAF6L, TBATA, TBCE, TBX10, TECPR1, TENT4A, TIPE1, TMA7, TMCO6, TMED10, TMEM150A, TMEM175, TMEM238, TMEM253, TNIP1, TPD52L2, TRMT112, TTBK1, TULP2, TXNL4B, TYMS, WASHC3, WDR3, WWOX, YBEY, YRDC, ZBTB38, ZNF713

Column: 41598_2019_54055_MOESM3_ESM.xlsx-Down_regulated-Unnamed_0
Caption: A total of 4**2**  Dataset2
Genes (117): A2M, ABCG8, ADAMTS6, AHSG, AKAP9, ALDH1L1, ANAPC5, ANGPTL1, ANKRD23, ANXA4, ARFGEF1, ASB15, ASIP, ATP8A2, AURKA, BRCA2, BRD4, BRI3BP, BTAF1, CACNA1D, CBLL1, CCDC146, CCSAP, CEP95, CLDN20, CLDN7, CNNM2, CNTN2, COA1, CRB2, CSDE1, CYB561D2, DIO1, DOCK6, ERAP1, FBXL3, FBXO7, FILIP1L, FLRT1, FMO5, FSIP1, FXYD4, GEMIN5, GPR155, GSDME, H1-4, HCN3, HMGCS2, HRG, IFNK, IGF2R, IL18, ITFG1, KALRN, KCNRG, LRRN3, MAB21L2, MAGI3, MASTL, MCM8, MPP7, MSH6, MTPN, NEDD4L, NOC2L, NRAP, NUDT12, OPN3, OVCH2, PCNT, PCNX4, PDE3B, PEMT, PIK3R1, PNKD, PRSS48, PTPRZ1, RAB14, RAI14, RASL12, RASSF4, RBM4B, RFC1, RPE, RPL22L1, RPL5, RPS15A, RPS19BP1, RPS3A, SCGN, SGPL1, SHLD2, SLC17A4, SLC22A24, SMC1B, SMC5, SOCS2, SPIRE1, SPON1, SQSTM1, SRSF10, STMND1, STX19, SYNCRIP, TENM1, TEX15, TIMP3, TMEM205, TREH, TRIM13, TRO, TTC22, UMPS, USP32, WIPI1, YIPF4, ZFAT

Column: 41598_2019_54055_MOESM3_ESM.xlsx-proton-receptor-Unnamed_0
Caption: A total of 4**2**  Dataset2
Genes (15): ACAT2, BMP2K, BTD, CSNK1G1, DHRS3, GPD1, HIPK1, MAP3K15, MAP3K6, RPS6KA2, SIK3, SIRT6, SMPD3, TTBK1, WWOX

Column: 41598_2019_54055_MOESM6_ESM.xlsx-positive_mrNA_genus-Gene_Name
Caption: The expression changes of 9**5**  Dataset5
Genes (55): ABI3BP, ACAT2, ACBD3, ACOX2, ARL1, ARL2BP, ATP13A3, BHMT2, CAMK2N2, CDCA2, CELSR3, CSNK1G1, DNAJC18, ELF2, EME1, FBXO8, FKBP1B, FOXP4, GP5, GPT, HCRTR1, HIPK1, HP, HSPA1A, KCNH3, MINPP1, MMP11, MOB4, MXRA8, MYO7B, MYRF, PAQR9, PES1, PIAS3, PPP2R1B, PROB1, PROX1, PSCA, RGS8, RPLP0, RPS6KA2, SAA2, SAMM50, SAP18, SIK3, SIRT6, SLA2, SLC17A5, SLC50A1, SLC5A2, SNX21, SPATA24, TAF6L, TBATA, TMEM238
